Paper: PMC2435172
Source: Rummagene, which extracts columns of genes from supplementary tables. Genes are given as human symbols even where the study used another organism, and not in the table's order.

Column: v1.xml-Table_2-Gene
Genes (7): IL5, TGFBI, IL13, IL9, LECT2, IL4, IRF1

Column: v1.xml-Table_5-TFBS
Genes (7): LEF1, STAT3, YY1, HLTF, JUN, MECOM, IL6
